Gene lists read by software from the paper's tables and supplementary files (Rummagene). Names were converted to human gene symbols, whatever the organism studied; row order is not kept.

Genes (975): A2M ABCA8 ABCB1 ABCC4 ABI3BP ACACB ACAP1 ACAT1 ACKR1 ACOX2 ACTA2 ACTC1 ACTG2 ADAMTS1 ADAMTS5 ADAMTS8 ADCY4 ADCYAP1 ADD3 ADGRA2 ADGRB3 ADH1A ADH1B AEBP1 AFAP1L2 AFF3 AGR3 AGRN AIF1 ALCAM ALDH1A1 ALDH1A2 ALDH1A3 ALDH2 ALOX5AP AMOT ANG ANGPTL2 ANGPTL4 ANGPTL7 ANK3 ANKDD1A ANLN ANTXR1 ANTXR2 ANXA1 ANXA4 ANXA5 AOC3 AOX1 AP1S2 AP3S1 APCDD1 APOD AQP1 ARHGAP15 ARHGAP9 ARHGEF10 ARHGEF6 ARID5B ARMCX1 ASF1B ASPA ASPM ATAD3A ATP1A2 ATP6V0E1 ATP8B4 ATXN3 AURKA AURKB AXIN2 AXL B2M BAIAP2L2 BCAS2 BCL2 BHLHE22 BHMT2 BIN1 BMP4 BMP5 BNC2 BOC BOP1 BTF3 BUB1 BUB1B C1QA C1QB C1QC C1QTNF7 C1S C7 CA2 CA9 CABP4 CALCA CALD1 CALML3 CAMK2N1 CAP2 CASQ2 CAT CAV1 CAV2 CAVIN1 CAVIN2 CAVIN3 CBLC CBX7 CCL14 CCL19 CCL2 CCL5 CCN2 CCNA2 CCNB1 CCNB2 CCND2 CCR7 CCSER2 CD14 CD163 CD164 CD2 CD247 CD248 CD302 CD48 CD6 CD74 CD8A CD93 CDC14B CDC20 CDC25A CDC45 CDCA3 CDCA5 CDCA8 CDH11 CDH19 CDH3 CDK11A CDS1 CDT1 CEACAM6 CELSR3 CENPA CENPE CENPF CENPM CENPN CEP55 CFD CFH CFI CGNL1 CHAF1B CHN1 CHPT1 CHTF18 CIPC CKAP2L CKB CLCA4 CLDN5 CLEC11A CLEC3B CLIC3 CLIC4 CLIC6 CLIP3 CLIP4 CMBL CNN1 CNN3 CNTNAP1 COBL COL13A1 COL14A1 COL15A1 COL16A1 COL1A2 COL21A1 COL3A1 COL5A1 COL5A2 COL6A1 COL6A2 COL6A3 COL8A1 COLEC12 COMMD6 COPS2 CORIN COX7A1 COXFA4L2 CPA6 CPE CPNE8 CPQ CPVL CPXM2 CRISPLD2 CRYAB CSF1R CSRP1 CTNNAL1 CTSG CTSK CTSO CX3CL1 CXCL10 CXCL12 CXCL9 CYBB CYBRD1 CYGB CYP1B1 CYP27A1 CYP2U1 CYTL1 CYYR1 DACH1 DACT1 DACT3 DCN DCUN1D4 DDIT4L DDR2 DDX39A DECR2 DEFB1 DEGS1 DENND2A DEPTOR DES DHCR7 DHRS13 DIXDC1 DKK1 DKK3 DLGAP5 DNAJB4 DNASE1L3 DOCK10 DOCK11 DOCK2 DPT DPYD DPYSL2 DPYSL3 DQX1 DTL DUS1L DUSP1 E2F2 EBF1 ECI2 EDNRA EEF1B2 EEIG2 EFCAB14 EFEMP1 EFHD1 EGR1 EGR2 EHBP1 EIF1B ELOVL5 EMCN EMILIN1 EMP3 ENDOD1 ENPP2 EOMES EPB41L2 EPB41L3 EPDR1 EPHA1 EPHA2 EPHB6 EPHX2 EPHX3 EPS8L1 ESD ESM1 ESPL1 ESR1 ETV4 EVPL F10 F12 F13A1 F3 FABP6 FAIM2 FAM107A FAM43A FANCD2 FASN FAT3 FBLN2 FBLN5 FBXL6 FCER1A FCER1G FCRLB FERMT2 FGF11 FGF9 FGL2 FHL1 FILIP1L FLAD1 FLNA FLNC FLRT2 FNBP1 FNDC3A FOXF1 FOXJ1 FOXM1 FSCN1 FSTL1 FUT3 FXYD1 FXYD6 FYB1 FZD1 FZD10 FZD7 GABARAPL1 GABARAPL2 GABRE GAP43 GAS1 GAS6 GAS7 GATA5 GATM GBP3 GFPT2 GFRA2 GFRA3 GFUS GHR GIMAP1 GIMAP4 GIMAP7 GIMAP8 GINS2 GJA1 GJB2 GJB6 GLT8D2 GNA15 GNG10 GNG11 GNG2 GNG7 GNL3L GPAT3 GPC2 GPM6B GPNMB GPR15 GPR171 GPR183 GPRASP2 GPT2 GPX3 GSK3B GSN GSTM5 GUCA1C GYPC GZMA GZMH GZMK H1-2 H2AC20 H2BC9 HACD1 HAS3 HBA1 HBB HCST HDAC4 HDC HEPN1 HERPUD1 HES6 HFE HHIP HILPDA HLA-B HLA-DMB HLA-DOA HLA-DPA1 HLA-DPB1 HLA-DQA1 HLA-DRA HLA-DRB1 HLA-DRB3 HLA-DRB4 HLA-DRB5 HLA-F HLF HMGB3 HMGN3 HMMR HOOK1 HOXA13 HOXA9 HOXB9 HSD17B6 HSPB2 HSPB6 HSPB8 HTRA1 ID3 IDH1 IFI16 IFIT2 IGFBP2 IGFBP3 IGFBP5 IGFBP6 IGFBP7 IGSF9 IL1A IL7R INMT IQGAP1 IQGAP3 IRF8 ISG15 ISL1 ISLR ITFG1 ITGA8 ITGAV ITGB2 ITK ITM2A ITPR1 ITPRID2 JAM2 JAM3 JAML JAZF1 JCHAIN KANK2 KANK4 KBTBD11 KCNMB1 KCTD12 KHDRBS3 KIF14 KIF15 KIF20A KIF2C KIF4A KIFC2 KLF2 KLF9 KLHDC1 KLHL13 KLHL5 KLRB1 KNTC1 KRT17 KRT7 KRT8 LAD1 LAMA4 LAMB1 LAMC3 LANCL1 LCP2 LDB2 LGALS1 LGALS3 LGALS4 LGI4 LHFPL6 LIFR LIMS2 LIPA LITAF LMBRD1 LMCD1 LMNB2 LMOD1 LPAR2 LRCH2 LRIG3 LRP1 LRRC45 LSM6 LSR LTBP4 LUM LY86 LY96 LYSMD2 LYZ MAMDC2 MAN1A1 MAOB MAP1A MAP1B MAP3K20 MAPK13 MAPRE2 MARVELD3 MATN2 MBNL2 MCM2 MCM5 MCM7 MELK MFAP4 MFAP5 MFSD2A MGLL MGP MIF MME MMP1 MMP10 MMP12 MORF4L1 MOXD1 MPPED2 MPZ MRGPRF MRTO4 MS4A6A MS4A7 MSN MSRB3 MT1A MT1M MT2A MTFP1 MXRA5 MXRA7 MYADM MYEOV MYH11 MYH14 MYL9 MYLK MYOM1 MYOT MYOZ3 MYT1 NAALAD2 NBEA NCAPG NDN NDP NDUFA5 NDUFB3 NECTIN4 NEFH NELL2 NES NEXN NFE2L2 NFIA NFIB NFIX NIPAL1 NKG7 NLGN1 NPTN NR2F1 NT5DC2 NT5E NTN4 NTNG1 NUDT21 NUDT8 NUP210 NUPR1 NUSAP1 NWD1 OAF OAT OLFM1 OLFM4 OLFML1 OLFML2A OLFML3 OSBPL10 OSTC P2RX1 P3H3 PAFAH1B3 PAGE4 PAK3 PALLD PALM PAM PAMR1 PAPPA PAQR4 PARM1 PARVG PBK PCLAF PCOLCE2 PCP4 PCSK5 PDCD4 PDE4D PDE7B PDGFC PDGFD PDGFRA PDGFRB PDIA4 PDK4 PDLIM3 PDPN PDZD4 PDZRN3 PEG3 PELI2 PFKFB4 PGM5 PHF3 PHYHD1 PI16 PID1 PIGR PIMREG PJA2 PKD2 PLA2G2F PLA2G4A PLA2G4C PLAAT4 PLAC9 PLAT PLCL2 PLEK PLEKHA4 PLP1 PLPP3 PLPP7 PLPPR4 PLS3 PLSCR4 PLXNA1 PLXNB1 PM20D2 PMM2 PMP2 PMP22 PNKP PNMA1 PNMA2 PNPLA7 PODN PODXL2 POGLUT3 POLE POLQ PPAN PPARGC1A PPM1K PPP1R12A PPP1R14A PPP1R14B PPP4C PRAC1 PRC1 PRDM8 PRDX3 PREPL PRICKLE1 PRICKLE2 PRKAR1A PRNP PROM1 PROS1 PRPH PRRT2 PRSS23 PRSS8 PRUNE2 PSIP1 PTCH1 PTGDS PTGIS PTGR1 PTGS1 PTH1R PTK6 PTPRZ1 PTTG1 PUS1 PUSL1 PVR RAB25 RAB3IL1 RAB3IP RAD54L RANGAP1 RARRES2 RASD1 RASL12 RBP1 RBPMS2 RDH10 RDH13 RDX RECK RECQL4 REEP1 REEP2 RELN RERG REV3L RGL1 RGS1 RGS11 RGS2 RGS5 RHOB RHOJ RHPN2 RIMBP2 RIPPLY3 RNASE4 RNASE6 RNASEH2A RNF112 RNF130 RNF150 ROR2 RORB RPL10A RPL17 RPL27A RPL7 RPS27L RRAS RTN1 RUNDC3B S100A2 S100A3 S100A9 S1PR3 SACK1H SAMD1 SASH1 SBDS SBK1 SBSPON SCARA3 SCARA5 SCG2 SCGB1A1 SCN11A SCNN1B SCRG1 SCUBE2 SDC1 SDCBP SELENOM SELENOP SEMA3B SEMA3F SERINC1 SERINC2 SERPINA3 SERPINA5 SERPINE2 SERPINF1 SERPING1 SETBP1 SFN SFRP1 SFRP2 SGCA SGCE SH3BGRL SH3GL2 SHMT2 SHTN1 SLA SLC19A1 SLC24A3 SLC29A2 SLC2A1 SLC35F1 SLC39A6 SLC40A1 SLC45A3 SLC46A2 SLC4A11 SLC52A2 SLC5A3 SLC5A6 SLC66A3 SLC6A8 SLC7A5 SLC9A9 SLC9D1 SLCO2B1 SLFN11 SLIT2 SMOC2 SMPDL3A SMTN SNAI2 SNAP25 SNCA SNRPN SORBS1 SORBS2 SORCS1 SORCS2 SOX4 SOX8 SPAG4 SPAG5 SPARC SPARCL1 SPEG SPIRE1 SPOCK1 SPON1 SPRY1 SPRY2 SRGN SRPX SSPN ST14 ST6GAL1 ST6GALNAC2 STAB1 STAP2 STAT4 STIL STMN2 STMN3 STOM STON1 STX2 STXBP2 STXBP6 SYNC SYNM SYNPO2 SYT11 SYT4 TACC3 TAF9 TAGLN TARBP2 TBC1D10C TCEAL2 TCEAL7 TCF21 TCF4 TCN1 TEK TFAP2A TGFB1I1 TGFB3 TGFBI TGFBR2 THBS2 TIMELESS TIMP2 TIMP3 TIPE3 TK1 TLCD1 TLE6 TLR1 TLR5 TMC6 TMED10 TMED7 TMEFF2 TMEM100 TMEM119 TMEM123 TMEM125 TMEM14C TMEM158 TMEM176A TMEM200A TMEM35A TMEM44 TMOD1 TMT1A TMTC1 TNC TNFRSF19 TNFSF12 TNNT1 TNNT3 TOMM40 TOP2A TOR1AIP1 TOX3 TPM1 TPM2 TPST1 TPX2 TRIB1 TRIB3 TRIM2 TRIM22 TRIM24 TRIP13 TROAP TRPC1 TSC22D1 TSC22D3 TSHZ1 TSHZ3 TSPAN1 TSPAN12 TSPAN7 TSPAN8 TSPYL1 TTK TXNL1 TYMS TYROBP UBD UBE2C UBL3 UCHL1 UCK2 UHRF1 UPK3A UQCRC2 VARS1 VCAM1 VEGFA VIM VIP VIPR2 WAS WDR72 WFDC1 WIPF1 WLS WNT5A XKR4 YAP1 ZBTB16 ZBTB20 ZBTB4 ZDHHC23 ZEB2 ZFHX4 ZFP36L1 ZMYM6 ZNF165 ZNF521 ZNF536 ZNF593
Column: 12885_2021_9006_MOESM4_ESM.csv--Unnamed_0
Caption: were identified between normal and BC samples in the GEO database (Fig. 1A, Table **S3**)  Additional file 4: Table S3. The DEGs between normal and cancer samples in GSE13507

Genes (27): ALDH2 AOC3 AOX1 CA2 CKB CYP27A1 DPYD EPHX2 FASN GFPT2 GFUS GPX3 INMT LRP1 MAOB MGLL MIF NT5E OAT PDGFC PLA2G4A PTGDS PTGIS SHMT2 TK1 TYMS UCK2
Column: 12885_2021_9006_MOESM6_ESM.csv--DE-MRG_id
Caption: among MRGs, DEGs in GSE13507 and DEGs in the TCGA database (Fig. 1C, Table **S5**)  Additional file 5: Table S5. Twenty-seven metabolism-related DEGs

Paper: PMC8611960
